Paper: PMC11098818
Gene lists read by software from the paper's tables and supplementary files (Rummagene). Names were converted to human gene symbols, whatever the organism studied; row order is not kept.

Column: 44321_2024_68_MOESM7_ESM.xlsx-Dataset_EV1-Dataset_EV1_Gene_list_of_various_RCD
Genes (8): CA9 CHUK IKBKB NFKB1 NFKBIA OPRL1 RELA IKBKG

Column: 44321_2024_68_MOESM7_ESM.xlsx-Dataset_EV1-Unnamed_1
Genes (12): PDHA1 LIPT1 DLD FDX1 MTF1 ATP7B DLAT GLS SLC31A1 LIAS CDKN2A PDHB

Column: 44321_2024_68_MOESM7_ESM.xlsx-Dataset_EV1-Unnamed_2
Genes (24): DIAPH1 ROCK2 BECN1 PIK3C3 CYBB SRF CDC42 EZR RHOA CTNNA1 RAC1 CDH1 PIK3R4 MAP1LC3B ROCK1 NUPR1 UVRAG ATG5 AURKA CTSB RNF146 PIKFYVE ATG7 KRAS

Column: 44321_2024_68_MOESM7_ESM.xlsx-Dataset_EV1-Unnamed_3
Genes (416): SMAD7 PEBP1 MT1G PHKG2 WIPI1 FURIN NOS2 SIRT3 GPAT4 ACOT1 PARP12 IL1B PARP9 TSC1 SIRT1 TGFBR1 PDK4 GSTM1 AKT1S1 PPARA QSOX1 PHF21A PDSS2 PARP16 FADS2 AQP3 PPARG ADAMTS13 PARP2 KDM6B GPX4 MAPK8 ACSL3 PEX6 FTH1 LYRM1 GDF15 SRC TP63 ZFP36 IFNA5 AMN GABARAPL2 AQP8 ATM SLC40A1 LCN2 EPAS1 MAPK1 NEDD4L ULK1 RPTOR ATF4 EMC2 EGLN2 PARP10 DECR1 SIAH2 MAP3K14 USP35 BMAL1 RB1 NFS1 FH FABP4 DNAJB6 YAP1 IDO1 LPIN1 SIRT6 CISD3 BRD7 ALOXE3 TYRO3 JUN EGFR SCD KDM4A ACO1 IFNA21 SUV39H1 MTCH1 YTHDC2 TIMP1 ALDH3A2 ASAH2 PROK2 CGAS P4HB TRIB2 CISD1 MUC1 PRKCA IFNA10 NRAS HIF1A DHODH BAP1 TF CP CBS GABARAPL1 STK11 CDO1 IFNA13 RARRES2 FANCD2 TMSB4X PGRMC1 BEX1 KLF2 EGR1 WIPI2 FGF21 FLT3 FZD7 MMD CREB5 CS AKR1C1 CFL1 MFN2 IFNA6 PRKAA2 ENPP2 SNX5 GALNT14 NEDD4 AKR1C3 SLC16A1 SIRT2 ETV4 BID PEX2 ZEB1 POM121L12 CLTRN VCP BECN1 LIFR DUOX2 STAT3 MAPK14 IFNA8 PIK3CA ECH1 SNX4 CYB5R1 LGMN MAPK9 CAMKK2 ELAVL1 MEF2C TLR4 FAR1 CD44 NR1D2 GOT1 HCAR1 FXN MAPKAP1 ATG3 CDC25A MTF1 TRIM21 DPEP1 MLST8 PPARD KDM3B HSPB1 NQO1 MGST1 WWTR1 RPL8 KDM5C LPCAT3 ATF3 CD82 NCOA3 KEAP1 CHP1 DCAF7 TAFAZZIN ATG13 IFNA16 GCLC PARP4 SAT1 PARP8 GLS2 AIFM2 NOX4 HSPA5 MDM4 SNCA NCOA4 IFNA4 PRR5 SRSF9 TOR2A IFNA1 SELENOI PEX12 GRIA3 LCE2C NFE2L2 IREB2 GJA1 IFNA2 ANO6 CTSB IFNA7 SLC11A2 PRKAA1 PLIN2 ALOX12B PARP15 SLC38A1 PAQR3 USP11 GLRX5 ULK2 TRIM46 BRD4 CIRBP TFAP2A POR MAP1LC3A HILPDA IFNG PARP11 PANX1 SLC1A5 PML ATG16L1 PTGS2 PARP3 PRDX1 SLC25A28 BRD2 IL6 KIF20A PRDX6 AGPAT3 CHMP5 ENO3 BRD3 ATP5MC3 LONP1 PIEZO1 MS4A15 ACVR1B NR4A1 ACSL4 STING1 FTMT SLC3A2 CPEB1 HSF1 COX4I2 HELLS TMSB4Y CARS1 KLHDC3 PROM2 ALOX5 FBXW7 IDH2 CHMP1A USP7 SREBF1 TTPA CA9 BACH1 BCAT2 SMPD1 ADIPOQ KRAS CYGB CHAC1 METTL14 ABCC1 ALOX12 KDM5A RNF113A CREB3 CAV1 CDH1 EZH2 CDCA3 SESN2 PARP6 PIR MICU1 FADS1 ARF6 AHCY PARP1 TFRC CREB1 PEX3 MYCN PTPN6 NT5DC2 AQP5 NOX1 CYP4F8 NUPR1 SQSTM1 MDM2 BRPF1 ACSF2 ALOX15 ATG5 NR1D1 SREBF2 SMG9 VDR PARP14 OTUB1 RICTOR INTS2 ATG7 CDKN1A RELA DPP4 DLD IFNA14 GCH1 G6PD ALOX15B ELOVL5 PPP1R13L TFAM LAMP2 NOX3 FTL DDR2 HDDC3 TP53 AR FOXO4 AEBP2 COPZ1 SOCS1 MAPK3 TMBIM4 FNDC5 MYB ABHD12 IDH1 GSK3B HMOX1 SOX2 BRDT CHMP6 MLLT1 ACADSB ADAM23 SCP2 ATG4D ACSL1 VDAC2 TBK1 AKR1C2 SLC7A11 SLC39A7 OSBPL9 PARK7 TFR2 NOX5 MIB2 MIOX PLA2G6 GSTZ1 ABCC5 PEDS1 MIB1 PEX10 PANX2 HMGB1 ISCU TRIM26 NDRG1 TGFB1 SENP1 PGD KMT2D CCDC6 MPC1 PTEN IFNA17 CISD2 MAP3K11 PTPN18 TERT MARCHF5 MTDH TIMM9 HRAS TXN YY1AP1 SLC39A14 RBMS1 CYBB DAZAP1 NR5A2 NF2 ATF2 LIG3 TNFAIP3 RRM2 AGPS DUOX1 CDKN2A MTOR

Column: 44321_2024_68_MOESM7_ESM.xlsx-Dataset_EV1-Unnamed_4
Genes (69): DNM1L GSDME OPA1 BAX BSG PIN1 CASP10 BAD MTCH2 TNFRSF1A BCL2A1 PARL DFFB BMF CASP6 RIPK1 DIABLO DFFA BCL2L1 UNC5C PLK3 BCL2L2 TP53 SHH XKR8 NTN1 FADD SHARPIN CASP8 DAPK1 OMA1 RNF31 BOK APAF1 CASP3 NTRK3 TNFRSF10A TRADD UNC5B HRK BBC3 MOAP1 BCL2L11 TNFRSF10B APPL1 ATR TNFAIP3 DCC UNC5D PMAIP1 PTCH1 NEDD4 CYLD CASP7 FAS MCL1 RBCK1 XIAP CASP9 BCL2 HACE1 UNC5A BAK1 TNFSF10 TRAF5 CARD8 FASLG TRAF2 MAPKAPK2

Column: 44321_2024_68_MOESM7_ESM.xlsx-Dataset_EV1-Unnamed_5
Genes (10): CTSL BAX CTSB CASP3 PRTN3 CTSD STAT3 MCOLN1 SERPINA3 HSPA1A

Column: 44321_2024_68_MOESM7_ESM.xlsx-Dataset_EV1-Unnamed_6
Genes (17): TNFRSF1A PGAM5 NDRG2 CXCL1 USP22 TLR4 ZBP1 EZH2 RIPK1 TLR3 TRAF2 MLKL TLR2 HMGB1 NR2C2 RIPK3 ALDH2

Column: 44321_2024_68_MOESM7_ESM.xlsx-Dataset_EV1-Unnamed_7
Genes (43): ELANE CASP6 TP53 TP63 CHMP4B CHMP4A CASP1 GSDMB GZMA CHMP6 NLRP1 CHMP4C NLRP9 BAK1 IRF1 ZBP1 CYCS CHMP2B CASP4 DHX9 CHMP3 GSDMA IRF2 BAX AIM2 GSDME GSDMD CASP5 CASP3 IL1A GSDMC NLRP6 GZMB CHMP2A CHMP7 IL18 HMGB1 CASP8 TREM2 NLRC4 IL1B APIP NAIP

Column: 44321_2024_68_MOESM8_ESM.xlsx-Dataset_EV2-Unnamed_2
Genes (157): CCL2 CCT8 GOT1 COL1A1 B2M EPHA2 ENO3 GLUD1 TOP1 C1QBP CLU TPM4 CDH6 PTGES3 TOP2B SQSTM1 EPRS1 CFL1 DSTN EEF1A1 CCT3 TSPAN8 UBN2 ADH5 SPTAN1 TNFRSF12A WAC DNAJA1 TXNRD1 HSPD1 AGRN NARS1 SPP2 TGM2 TGFBI VAPA EEF2 ALB VCP ANXA4 ACTR3 HSP90B1 ACTA1 ANXA1 UGP2 SERPINC1 CCT5 CTSB COL18A1 CLTC COL1A2 DLD CPE CKAP4 CROCC ALDOA TAGLN2 CAPG TKT CAPZB TUBA1C EEF1B2 VIL1 PLAT THBS1 VIM TARS1 CAP1 STAM SPTBN1 PGD DBI VCL TINAGL1 CCDC80 ATP1A1 ANXA2 APOM ANXA6 ACTG1 CLIC1 SERPINB5 ATP5F1B ACTBL2 SOD2 BANF1 AKR1A1 ECM1 ANXA7 TIMP2 ACTN1 CTSD TFF2 VAT1 CPNE1 COL6A1 TLN1 YWHAQ CHD4 CACYBP CD44 CTSZ CYCS UGGT1 STIP1 YWHAE CAPRIN1 CALR TUBA1B YWHAH C3 YWHAZ ATP5F1A APP ASAH1 CD81 THBS4 PRKAG2 TPR UBA1 ARF1 DNAJA2 TPM3 ARG1 VNN1 AOC2 CXCL16 DYNC1H1 CXCL3 TPT1 YWHAG SLC25A13 CAPZA1 TUBB YWHAB TUFM DSP GOT2 CP STXBP5 ENO1 COPB2 SPRR1A EIF3B SUMO2 TPD52 TPI1 SPARC TXNDC5 CANX TCP1 CA2 CYB5B COPS8 AIMP1 EEF1G ACTN4
